Paper: PMC7306081
Gene lists read by software from the paper's tables and supplementary files (Rummagene). Names were converted to human gene symbols, whatever the organism studied; row order is not kept.

Column: BMRI2020-9809632.nxml--Gene_symbol
Caption: genes was normalized to β-actin. The biological information and primer sequences are shown in **Table 2**  The biological information of 20 identified circRNAsC20orf24UBA2CREBBPALG8TBCDPSD3ASH2LCDYLPABPC1ZMYM4SMOC1CEP128ADAMTS6DIS3L2AP4M1EIF2AK1SDAD1LRCH3RELBDDX17
Genes (20): ADAMTS6, ALG8, AP4M1, ASH2L, CDYL, CEP128, CREBBP, DDX17, DIS3L2, EIF2AK1, LRCH3, PABPC1, PSD3, RAB5IF, RELB, SDAD1, SMOC1, TBCD, UBA2, ZMYM4
